Paper: PMC11659476
Gene lists read by software from the paper's tables and supplementary files (Rummagene). Names were converted to human gene symbols, whatever the organism studied; row order is not kept.

Column: 42003_2024_7341_MOESM4_ESM.xlsx-1754_up-regulated_genes-Gene
Genes (1639): A1BG, A4GALT, AADACL2, AANAT, ABCA3, ABCB6, ABCC12, ABCC8, ABCD1, ABHD1, ABHD14B, ABHD4, ABTB1, ABTB3, ACADL, ACADS, ACAP1, ACBD4, ACKR5, ACP3, ACP4, ACP6, ACSF3, ACSM1, ACSS2, ACTL10, ACTL7A, ACTL7B, ACVR2B, ACY3, ADAD2, ADAMTSL2, ADAP1, ADARB2, ADCK1, ADGRV1, ADH7, ADIRF, ADORA2A, ADRB2, ADSS1, AFF2, AFP, AGBL4, AGFG2, AGMO, AGT, AHSP, AIFM2, AK7, AKR1B10, AKR1C1, AKR1C2, AKR1C3, AKR1C4, AKR1C8, AKR1E2, ALDH1A1, ALDH1L1, ALDH3A1, ALDOA, ALDOC, ALG1, ALKBH3, ALLC, ALX4, AMDHD2, AMHR2, ANAPC15, ANGPT4, ANGPTL8, ANKFN1, ANKRD2, ANKRD23, ANKRD24, ANKRD30B, ANKRD33B, ANKRD53, ANKRD62, ANKS3, ANO3, ANTKMT, ANXA11, ANXA2R, AOPEP, APBB1, APOA1, APOBEC1, APOBEC2, APOBEC3B, APRT, ARFGEF3, ARFRP1, ARG2, ARHGAP4, ARHGEF37, ARHGEF4, ARID5A, ARL14, ARL3, ARMC12, ARMC5, ART5, ASB11, ASCL1, ASGR2, ASTN2, ATOH8, ATP1B2, ATP2A1, ATP2B3, ATP2C2, ATP6V0D1, ATP6V0E2, AVPI1, AVPR2, AZGP1, B4GALNT4, B4GALT4, BAIAP3, BAP1, BATF, BBOX1, BCAN, BCKDK, BCL2L14, BCL3, BCO1, BDNF, BEND5, BEST4, BEX1, BEX4, BEX5, BFSP1, BGN, BIN1, BLVRB, BMP7, BPI, BPIFB4, BRICD5, BSCL2, BSPRY, BTBD16, BTG2, BTG4, C10orf95, C11orf68, C11orf96, C12orf57, C14orf180, C16orf86, C16orf89, C19orf33, C1QA, C1QB, C1QTNF1, C1QTNF2, C1QTNF4, C1orf54, C20orf204, C22orf31, C2orf81, C3, C3orf49, C4BPA, C4orf17, CA11, CA12, CABP1, CABP4, CACNA1B, CACNA1I, CACNA2D2, CACNA2D3, CADM4, CALB2, CALN1, CALY, CAMK1, CAMK2A, CAMK2B, CAMKK1, CAMKV, CAND2, CAPN12, CAPN9, CAPNS1, CAPS, CARMIL2, CARNS1, CASKIN1, CASR, CATSPER1, CAV3, CAVIN3, CBFA2T3, CBLN2, CBX2, CBX4, CBX6, CCDC102A, CCDC116, CCDC12, CCDC136, CCDC154, CCDC175, CCDC184, CCDC190, CCDC3, CCDC38, CCDC73, CCDC83, CCDC85B, CCDC88B, CCDC89, CCL13, CCL15, CCL19, CCL23, CCL26, CCM2L, CCN5, CCNA1, CCND1, CCNP, CCR10, CCR9, CD14, CD151, CD209, CD248, CD2BP2, CD3D, CD7, CD74, CD81, CDC20B, CDC42EP2, CDH1, CDH12, CDH16, CDH18, CDH26, CDH4, CDH7, CDH8, CDHR1, CDIP1, CDIPT, CDKN1C, CEACAM4, CEND1, CENPB, CENPT, CEP250, CEP68, CERS4, CES1, CES2, CES3, CETN3, CETP, CFAP141, CFAP263, CFAP52, CFAP68, CFD, CFDP1, CFP, CGN, CHDH, CHGA, CHGB, CHID1, CHL1, CHMP4B, CHRNA10, CHRNG, CHST1, CHST13, CHST5, CHST7, CHST8, CIAO3, CIDEA, CIDEC, CIMAP1C, CIMAP2, CIRBP, CISD1, CITED4, CKB, CLCNKA, CLCNKB, CLDN2, CLDN3, CLDN4, CLDN5, CLEC11A, CLEC3B, CLEC4G, CLIC6, CLN3, CLU, CMA1, CNNM1, CNNM2, CNNM3, CNTN5, COL20A1, COLEC10, COLEC11, COLGALT2, COQ8A, COQ8B, COQ9, CORO1A, COX4I1, COX4I2, COX5B, COX6A2, COX7A1, COX7C, CPA1, CPA2, CPB2, CPLANE2, CPLX1, CPLX2, CPNE4, CPT1C, CRABP1, CRACDL, CRACR2B, CRADD, CRHR2, CRIP3, CRYBA4, CRYBB3, CRYGN, CSAG2, CSAG3, CSMD1, CSRNP1, CST3, CST7, CT55, CTAG1A, CTAG1B, CTCFL, CTF1, CTRL, CTSG, CTSW, CUEDC1, CX3CL1, CXCL14, CXXC1, CYB5R2, CYP11A1, CYP11B1, CYP17A1, CYP26A1, CYP27C1, CYP2C18, CYP2C19, CYP2C9, CYP2E1, CYP2S1, CYP3A4, CYP3A5, CYP4B1, CYP4F11, CYP4F12, CYP4F2, CYP4F3, CYP4F8, D2HGDH, DACH2, DACT2, DAPK2, DAPK3, DAPL1, DBX2, DCX, DDB2, DDX19B, DDX28, DDX43, DEFB1, DEFB119, DENND2A, DEXI, DHX30, DLEC1, DLGAP3, DMP1, DMRT3, DMRTA1, DMRTC1, DMRTC1B, DMTN, DNAAF1, DNAAF19, DNAH2, DNAH5, DNAI2, DNAI7, DNAJC4, DNALI1, DNASE1L2, DNMT3L, DOC2A, DOHH, DOK2, DPPA4, DPYSL4, DPYSL5, DRC4, DRD1, DRD2, DRD4, DRD5, DSG4, DTX1, DUSP8, E4F1, EAF2, ECEL1, ECHDC2, ECI1, ECRG4, EDA, EDC4, EDEM2, EDIL3, EEF2KMT, EEIG1, EFCC1, EFEMP2, EFHB, EGFL7, EHBP1L1, EIF3C, EIF3F, EIF3K, EIF5B, ELANE, ELAPOR1, ELOVL3, EME2, EMILIN3, ENG, ENKD1, ENTPD2, ENTPD3, EPB41L1, EPCAM, EPHB1, EPHB6, EPHX1, ERC2, ERICH5, ESPN, ETFBKMT, EVX1, EXD3, EXOC3, EXOC3L1, EXOSC1, EXOSC7, EXTL1, EYA2, EZHIP, F10, F2RL3, F7, FA2H, FABP6, FABP7, FADD, FADS1, FADS2, FAHD1, FAHD2A, FAHD2B, FAIM2, FAM110C, FAM133A, FAM178B, FAM180B, FAM187B, FAM193B, FAM234A, FAM241B, FAM3B, FAM3D, FAM50A, FAM50B, FAM53B, FAM9B, FBLL1, FBLN1, FBRS, FBXL15, FBXO27, FBXW4, FCHO1, FCSK, FDCSP, FEM1A, FES, FETUB, FGF12, FGF18, FGF19, FGF20, FGF9, FGFBP3, FIGLA, FITM1, FLG, FLYWCH1, FLYWCH2, FMO3, FOLH1, FOLR1, FOLR2, FOSB, FOXE3, FOXI2, FOXJ1, FOXP4, FOXS1, FRA10AC1, FRAT1, FRAT2, FREM2, FRMPD1, FRMPD3, FSTL3, FSTL4, FSTL5, FUT9, FUZ, FXYD3, FYB2, FZD8, G6PD, GABBR2, GABRA3, GABRE, GABRG1, GABRG2, GABRQ, GABRR1, GADD45G, GAL3ST1, GAL3ST4, GALNT16, GALNT17, GALNT18, GALNT8, GALNT9, GAP43, GARIN1B, GARIN4, GAS6, GATD1, GBP6, GBX2, GCK, GCLM, GCSAM, GDA, GDE1, GDF3, GFER, GFRA3, GGT5, GGT7, GINS3, GIPC2, GIPC3, GJA4, GJC2, GJC3, GJD4, GLI1, GLI2, GLYATL1, GLYATL2, GMFG, GNG13, GNG7, GNG8, GNLY, GNMT, GOLGA6L2, GOLT1A, GOT1, GOT2, GPAT2, GPBAR1, GPC1, GPC3, GPC5, GPI, GPR12, GPR137, GPR143, GPR146, GPR158, GPR27, GPR37L1, GPR45, GPR62, GPRC5C, GPX2, GRIA2, GRIN1, GRIN2C, GRIN2D, GSN, GSTM1, GSTM4, GSTM5, GTF2F1, GTSF1, GYPC, GZMA, GZMM, HAAO, HABP2, HAGH, HAP1, HAPLN2, HBA2, HBG2, HBZ, HCFC1R1, HDAC11, HDDC3, HENMT1, HES2, HEXD, HEXIM2, HGFAC, HHIPL1, HIF3A, HIPK4, HIRIP3, HK1, HLA-DQB1, HLA-DRB1, HNF1A, HOATZ, HORMAD1, HOXA7, HOXB1, HOXB13, HOXB4, HOXB5, HOXB6, HOXC5, HOXC8, HPD, HRC, HRCT1, HRG, HS1BP3, HSD11B2, HSD17B13, HSD3B7, HSDL1, HSF4, HSPA12B, HSPB6, HTATIP2, HTR2C, HTR3A, HTR6, HTRA3, HYAL1, HYKK, ICAM2, ICAM4, IDH2, IFNA5, IFT140, IFT43, IGDCC3, IGF2, IGF2BP3, IGFALS, IGFBP2, IGFBP4, IGFLR1, IGSF11, IGSF21, IGSF22, IGSF9, IHH, IL13, IL17B, IL17RB, IL17RC, IL18BP, IL2, IL31RA, IL36G, IL3RA, IL40, ILDR1, ILK, INHA, INHBC, INHBE, INPP5A, INPP5J, INS-IGF2, IQSEC3, IRGQ, IRX2, IRX4, ISLR, ITIH3, ITLN1, ITPK1, ITPKC, IVL, IYD, IZUMO1, JADE2, JAKMIP2, JMJD8, KANK3, KAT8, KCNA5, KCNA6, KCNB2, KCNC1, KCNG2, KCNH3, KCNIP2, KCNIP3, KCNJ11, KCNJ16, KCNJ3, KCNK10, KCNK12, KCNK15, KCNK17, KCNK3, KCNK4, KCNK9, KCNMB3, KCNN1, KCNQ1, KCNQ2, KCNS3, KCNV1, KCTD19, KDM8, KEAP1, KHK, KIAA0319, KLF2, KLF4, KLHDC4, KLHDC9, KLHL25, KLHL26, KLK2, KNDC1, KPNA7, KRT13, KRT33B, KRT34, KRT73, KRTAP19-1, KRTAP4-1, KRTAP5-3, KRTCAP3, KSR2, KY, LAG3, LAMA5, LAMTOR1, LBP, LCE1B, LCE1E, LCN12, LDAF1, LEFTY2, LENEP, LGALS12, LGALS4, LGI3, LGI4, LHPP, LILRA5, LIM2, LIMS2, LIN28A, LIN28B, LIPE, LIX1, LMCD1, LMF1, LMNA, LMO1, LMX1A, LOXL4, LRATD1, LRFN2, LRMDA, LRP2, LRRC14B, LRRC20, LRRC26, LRRC43, LRRIQ4, LRRN2, LRRN4CL, LRTM1, LRTOMT, LTBP3, LTF, LTK, LTO1, LUZP2, LY6H, LYL1, LZTS2, MACROD1, MACROH2A2, MADCAM1, MAGEA1, MAGEA10, MAGEA11, MAGEA4, MAGEE1, MAGIX, MALSU1, MAN2C1, MAP1A, MAP1B, MAP1LC3A, MAP1S, MAP2K5, MAP2K6, MAP3K19, MAP7D2, MAPK3, MAPK8IP1, MAPRE3, MAT1A, MATCAP1, MATN1, MCRIP2, MDGA2, ME3, MED16, MEGF11, MESP2, METRN, METTL22, METTL27, MFSD6L, MICALL2, MIF4GD, MINDY4, MLIP, MLNR, MLPH, MLST8, MLXIPL, MLYCD, MMP15, MMP23B, MMP24, MOB2, MON1B, MORN3, MORN4, MOV10L1, MPDU1, MPG, MPL, MPP4, MPPED1, MPV17L, MRAP2, MRGPRF, MROH2B, MRPL28, MRPL54, MRPS16, MRPS34, MS4A15, MSH4, MSLN, MST1, MST1R, MSX1, MT1X, MT3, MTRES1, MUC6, MUCL1, MVD, MVP, MYBPC3, MYCL, MYEOV, MYH14, MYH6, MYL11, MYL3, MYO1G, MYO5B, MYOZ3, N4BP3, NAA11, NAA60, NAALADL1, NALF2, NAP1L2, NBL1, NDST3, NDUFAB1, NDUFB10, NDUFV1, NECAB2, NECAB3, NEIL1, NELL1, NEURL1, NEUROD2, NFATC4, NFKB2, NGFR, NGRN, NHERF1, NHERF2, NHLRC1, NKAPL, NKD2, NKG7, NKX6-3, NLRP10, NLRP6, NME3, NME4, NMNAT3, NMRAL1, NMUR1, NMUR2, NNMT, NOL3, NOP53, NOS1, NOS2, NOTUM, NOXA1, NOXO1, NPBWR1, NPC1L1, NPDC1, NPFF, NPFFR2, NPPC, NPR3, NPRL2, NPRL3, NQO1, NR1D1, NR1H4, NR1I2, NR2E3, NR4A1, NRAP, NRARP, NRDE2, NRG2, NRIP2, NRN1L, NRXN2, NSMCE1, NTF3, NTN5, NTRK2, NTS, NUBP1, NUDT16, NUDT16L1, NUDT18, NUDT22, NUDT7, NUDT8, NWD2, NXPH4, OAZ1, OCA2, OGDHL, OLFM4, OPN1MW, OPN1MW2, OR10A3, OR11H4, OR1J1, OR2L13, OR52D1, OR52N5, OR56B4, OR5P3, OR8A1, OR8S1, ORAI3, OSBP2, OSGIN1, OSR1, OTOF, OXCT2, OXER1, OXGR1, P2RX1, P3H3, P4HTM, PACRG, PAH, PALM, PAMR1, PAOX, PARD6A, PCARE, PCBP4, PCDH11X, PCDH12, PCDH15, PCDHB16, PCDHB2, PCDHB3, PCDHB5, PCDHB6, PCDHB7, PCDHB8, PCOLCE, PCP2, PCYT1B, PDE11A, PDE6B, PDIA2, PDLIM1, PDLIM7, PEBP4, PELI2, PELI3, PER1, PEX11G, PEX16, PGAP4, PGAP6, PGBDF, PGCKA1, PGF, PGP, PGPEP1, PGPEP1L, PHACTR3, PHF21B, PHKG2, PHYHIP, PIANP, PIGQ, PIGU, PIPOX, PIR, PKDCC, PKIG, PKP1, PKP2, PLA2G10, PLA2G2A, PLA2G2C, PLA2G3, PLA2G5, PLAAT3, PLAAT4, PLAC1, PLAC9, PLCD1, PLCH1, PLEKHB1, PLEKHF1, PLEKHG4, PLEKHS1, PLIN1, PLLP, PLPP7, PLTP, PLVAP, PLXNA2, PMFBP1, PNCK, PNPLA2, POLD4, POLR2E, POLR3K, POMC, POMGNT2, POTEM, POU2F3, PPDPFL, PPEF1, PPFIBP2, PPIAL4C, PPIE, PPP1R14A, PPP1R1A, PPP1R1B, PPP1R1C, PPP2R2B, PPP4C, PQBP1, PRAME, PRDM11, PRDM13, PRDM6, PRDM7, PRELP, PRMT2IP, PRMT7, PRODH, PRPF6, PRPH, PRR14, PRR15, PRRT3, PRSS23, PRSS36, PSD, PSKH1, PSMB1, PSME3IP1, PSPN, PTCH2, PTGDS, PTGER1, PTGIR, PTH1R, PTH2R, PTN, PTPN18, PTPRH, PTPRS, PTPRT, PXT1, PYROXD2, RAB24, RAB26, RAB3B, RAB3IL1, RAB40C, RABEP2, RALYL, RAMP3, RAPSN, RARRES2, RASGEF1C, RASGRP2, RASIP1, RASL10A, RASSF10, RASSF9, RBFOX1, RBFOX3, RBP4, RCN3, RCVRN, RDH5, REC114, REM1, RENBP, RET, RETNLB, RGMA, RGN, RGS11, RGS14, RGS3, RGS6, RHBDL1, RHBDL3, RHOF, RHOG, RHOT2, RHOV, RHOXF1, RHPN1, RIC3, RIIAD1, RIMKLA, RIMS4, RIN1, RIN3, RIOK2, RMI2, RNASE1, RNASE2, RNASE3, RNASEH2C, RNASET2, RNF112, RNF122, RNF166, RNF43, RNH1, RNPEPL1, ROBO2, ROGDI, ROM1, RP1, RPL13, RPL27A, RPL37, RPL39L, RPL4, RPLP2, RPRM, RPS12, RPS15A, RPS4Y1, RPS6KL1, RPS9, RPUSD1, RRAD, RRP8, RSPH1, RTN4IP1, RTN4RL2, RTP4, RUNDC3A, RUSF1, RWDD1, RXFP1, RXRG, S100A4, S1PR4, SACK1C, SAGE1, SART1, SAXO4, SCAMP5, SCARA3, SCGB1D2, SCGB2A1, SCGN, SCN11A, SCN1B, SCN5A, SCNN1A, SCNN1B, SCNN1D, SCNN1G, SCRG1, SCUBE3, SDCBP2, SDHA, SDR16C5, SEBOX, SEC14L5, SECTM1, SELENBP1, SELPLG, SEMA3F, SEMA4B, SEMA4G, SEMA6B, SEPHS2, SERGEF, SERP2, SERPINA10, SERPINA9, SERPINF2, SERTM1, SETD1A, SF3A2, SFTPD, SFXN2, SGF29, SH2D4B, SH2D6, SHC2, SHF, SHISA4, SHISA5, SIGIRR, SIM2, SIRT3, SIRT6, SKAP1, SKIDA1, SLC10A1, SLC12A7, SLC13A2, SLC13A3, SLC14A2, SLC15A2, SLC16A11, SLC16A5, SLC16A8, SLC16A9, SLC17A7, SLC18A3, SLC19A3, SLC22A10, SLC22A11, SLC22A14, SLC22A2, SLC22A7, SLC22A9, SLC25A22, SLC25A23, SLC25A28, SLC25A41, SLC25A48, SLC25A6, SLC26A3, SLC27A5, SLC28A1, SLC29A2, SLC34A1, SLC36A3, SLC43A1, SLC45A1, SLC52A3, SLC5A1, SLC5A11, SLC5A12, SLC5A2, SLC67A1, SLC6A13, SLC6A3, SLC6A8, SLC7A3, SLC7A4, SLC8A2, SLC9A2, SLC9A3, SLC9A4, SLCO1A2, SLCO1B1, SLCO1B3, SLITRK1, SLITRK5, SLN, SMAD3, SMC1B, SMOC1, SMPD1, SMPD3, SMTNL2, SNAI3, SNCG, SNTA1, SNTN, SOBP, SOD3, SOST, SOSTDC1, SOX2, SOX21, SOX30, SPAG4, SPAG8, SPANXA1, SPANXC, SPANXD, SPATA2L, SPEM1, SPG7, SPMIP5, SPMIP6, SPNS1, SPNS3, SPP2, SPRR4, SPSB3, SPSB4, SPTB, SPTSSB, SRARP, SRGAP3, SRL, SRRM3, SRRM4, SSC5D, SST, SSX1, ST3GAL1, ST3GAL3, ST8SIA5, STAR, STK32A, STK32B, STMN2, STMN4, STUB1, STX19, STX4, STXBP5L, STXBP6, SULF2, SULT1A1, SV2B, SVIP, SVOP, SYCE1, SYCP2, SYCP3, SYNE4, SYNGR3, SYP, SYT1, SYT6, SYTL5, TADA3, TAF10, TAF1C, TALDO1, TAMALIN, TAPBPL, TAS1R1, TBC1D10B, TBL1Y, TBL3, TBX6, TBXA2R, TCEA2, TCF15, TCF25, TCHH, TCN1, TCN2, TEKT3, TELO2, TENM4, TENT5B, TERB2, TERT, TESC, TEX29, TEX44, TF, TFAP2B, TFF3, TG, TGFB1I1, TH, THAP11, THNSL2, THOC6, THPO, THRSP, THSD7B, THY1, THYN1, TIGD3, TIMD4, TIMP1, TKFC, TKT, TKTL1, TLCD3B, TLE2, TLE5, TLE6, TLL2, TLX2, TMC8, TMEFF2, TMEM126A, TMEM132B, TMEM132E, TMEM139, TMEM151A, TMEM176A, TMEM186, TMEM208, TMEM210, TMEM221, TMEM229B, TMEM37, TMEM88, TMPRSS4, TMPRSS7, TMPRSS9, TMSB4Y, TMT1B, TNFRSF4, TNFSF13, TNN, TNNC1, TNNC2, TNNT3, TNXB, TP53I11, TP53TG3, TPGS1, TPPP3, TPSAB1, TPSB2, TPSD1, TPSG1, TRADD, TRAF7, TRAP1, TRAPPC12, TRAPPC2L, TRARG1, TREH, TREX2, TRIM29, TRIM7, TRPM3, TRPM6, TRPV4, TSKS, TSPAN15, TSPYL1, TSPYL2, TSSC4, TTBK1, TUBAL3, TUFM, TULP1, TVP23A, U2AF1L4, UBALD1, UBOX5, UBXN1, UGT1A6, UGT8, ULBP1, UNC45B, UNC5CL, UNKL, UPK1B, UPK3A, UQCC4, UQCRFS1, USH1C, USHBP1, USP20, UST, UTF1, VAMP5, VEGFB, VENTX, VIP, VIPR1, VIPR2, VPS18, VPS4A, VPS9D1, VSIR, VSNL1, VTCN1, VWA3B, VWA5B2, VXN, WDR13, WDR24, WDR54, WDR70, WDR72, WFDC1, WFDC10B, WFDC2, WFIKKN1, WFIKKN2, WNK2, WNT10B, WNT5B, WNT9A, WSCD1, WWOX, XAGE1B, XK, XPA, XPNPEP2, XRRA1, YJU2, YPEL3, ZAN, ZBTB3, ZBTB7C, ZC2HC1B, ZC2HC1C, ZCCHC12, ZDHHC1, ZDHHC11, ZDHHC14, ZDHHC15, ZDHHC19, ZDHHC4, ZFHX3, ZFPM1, ZG16B, ZGPAT, ZIC3, ZKSCAN2, ZNF157, ZNF174, ZNF205, ZNF213, ZNF219, ZNF263, ZNF32, ZNF362, ZNF467, ZNF48, ZNF488, ZNF622, ZNF629, ZNF648, ZNF668, ZNF683, ZNF689, ZNF703, ZNF747, ZNF764, ZNF771, ZNF775, ZNRF1

Column: 42003_2024_7341_MOESM4_ESM.xlsx-1236_down-regulated_genes-Gene
Genes (1188): A2ML1, AASDHPPT, ABCA10, ABCA12, ABCA6, ABCB11, ABCB5, ABCC4, ABCG2, ABCG4, ABHD12B, ABHD13, ABRAXAS1, ACAN, ACER1, ACOD1, ACR, ACSL1, ACSS3, ADAM10, ADAM17, ADAMTS18, ADAMTS2, ADAMTS3, ADAMTS5, ADAMTS6, ADD1, ADGRB3, ADGRE3, ADGRF5, ADGRG3, ADGRL4, ADIPOQ, ADRA1B, AFAP1, AFAP1L1, AFF1, AGFG1, AGTR1, AHCYL2, AICDA, AKAP12, AKNAD1, ALDH3B2, ALG5, ALKAL2, ALOX12B, ALOX15B, ALOXE3, AMPH, ANGPT2, ANGPTL1, ANGPTL5, ANGPTL7, ANK2, ANKRD29, ANXA10, ANXA5, ANXA9, AOX1, APBB2, APCDD1, APLN, APOL5, APOLD1, APPBP2, AQP3, ARCN1, ARFIP1, ARG1, ARGLU1, ARHGAP10, ARHGAP24, ARHGAP42, ARHGAP6, ARHGEF10, ARHGEF7, ARL10, ARL15, ARL4C, ARNT, ARPC5, ARSF, ART4, ASAP1, ASB4, ASIP, ASPA, ASTL, ASXL3, ATG4A, ATL1, ATP10B, ATP10D, ATP11A, ATP7B, AVPR1A, AZI2, B2M, BACH2, BBS7, BCAP29, BCL2A1, BET1, BHLHA15, BICC1, BIRC2, BKGD, BLK, BMX, BNIP3, BNIP3L, BNIP5, BPIFC, BPNT1, BPNT2, BTBD3, BTNL9, BZW1, C11orf21, C11orf87, C12orf60, C1GALT1C1, C1RL, C1orf52, C20orf203, C2CD2, C2orf69, C3orf38, C6, C6orf118, C8orf48, CA5B, CA8, CAB39, CAB39L, CACNG6, CADPS, CALCOCO2, CALCR, CALCRL, CALHM2, CALU, CAMK1G, CAPZA2, CARD10, CARMIL3, CASP10, CASP14, CASP4, CASP6, CAV1, CAV2, CBLB, CBLN1, CBX5, CCBE1, CCDC102B, CCDC54, CCDC85A, CCL24, CCL4, CCL4L2, CCNG2, CCR3, CCR7, CD163, CD300LG, CD36, CD38, CD40LG, CD69, CD79A, CD8A, CD93, CDC16, CDC27, CDC42SE1, CDH5, CDK15, CDK8, CDO1, CEACAM8, CELA1, CELF3, CERS3, CES5A, CFHR4, CGGBP1, CHN1, CHRNA9, CHST11, CHST2, CHSY1, CHSY3, CISD2, CLC, CLDN17, CLDN18, CLDN19, CLDN24, CLEC17A, CLEC1A, CLEC4C, CLEC4D, CLEC4E, CLEC9A, CLK1, CLK4, CLN5, CLN8, CMC1, CMKLR2, CNFN, CNIH1, CNN3, CNOT6L, CNOT9, CNR1, CNR2, CNRIP1, CNTN3, CNTN4, COG3, COG6, COL14A1, COL17A1, COL1A1, COL1A2, COL25A1, COL3A1, COL4A1, COL9A3, COQ10B, CORO2B, CPA3, CPB1, CPXM1, CRCT1, CREB5, CRIM1, CRY1, CRYM, CSGALNACT1, CSRNP2, CSRNP3, CSTA, CTHRC1, CTNNAL1, CTNS, CTRC, CTSK, CTTNBP2NL, CUBN, CUL4A, CUX2, CXCL13, CXCL5, CXCL9, CXCR1, CXCR2, CXCR4, CXCR6, CXXC5, CYBRD1, CYP1A1, CYP1B1, CYP20A1, CYP4A11, CYP4F22, CYP7A1, CYSRT1, CYTH3, CYTIP, CYTL1, CYYR1, DACH1, DBH, DCAF10, DCBLD2, DCLK1, DCLK3, DCN, DCTD, DCUN1D5, DDAH1, DEFB103A, DEFB103B, DEFB4A, DEFB4B, DESI2, DHH, DKK2, DLX1, DLX2, DLX3, DNAH17, DNAH8, DNAJB4, DNAJB7, DNAJB9, DNER, DOCK9, DOK5, DPT, DPY19L2, DR1, DRAM2, DRC7, DRGX, DRP2, DSC1, DSCAML1, DSG1, DUSP1, DUSP14, DUSP6, EAF1, EBF1, EBF3, ECM2, EDN1, EDNRB, EFCAB5, EFHD1, EGFLAM, EGLN1, EGR3, EHD4, EI24, EIF3E, ELF1, ELFN2, ELK1, ELMOD1, EMP1, EMX2, EN1, ENDOU, ENOX2, ENPEP, ENPP3, EPB41L3, EPB42, EPGN, EPS15, EPS8, EPSTI1, ERBB4, ERG, ESYT2, ETS1, EVA1A, EVI2A, EXOSC8, EYA1, FAM162B, FAM180A, FAM228A, FAM241A, FAM25A, FAM25C, FAM25G, FAM43A, FAM89A, FAM8A1, FAM9C, FBLIM1, FBXL13, FBXL3, FBXL5, FBXO10, FBXO36, FBXO7, FCAR, FCER2, FCMR, FCRL1, FCRL2, FCRL6, FCRLA, FCRLB, FFAR2, FGF16, FGF22, FGFBP2, FHL5, FIBIN, FKBP1C, FKBP5, FKBP7, FLG2, FLI1, FLRT3, FLT1, FLT3, FMO1, FOXC2, FOXN2, FOXO1, FOXO3, FPR1, FPR2, FSTL1, FYN, GALNT11, GALNT15, GAPT, GAS1, GAST, GATA2, GCNT4, GCSAML, GDF10, GDPD2, GEM, GET1, GFI1B, GGPS1, GIMAP2, GIMAP4, GIMAP6, GIMAP7, GIMAP8, GJB2, GJB6, GJC1, GKN1, GLI3, GLIS3, GLRX, GLT1D1, GLT8D2, GNA12, GNAT2, GPHA2, GPM6B, GPR137B, GPR152, GPR15LG, GPR171, GPR173, GPSM2, GPX8, GRAMD1B, GREB1, GRIA3, GRID1, GRID2, GRIK3, GRIP2, GRK5, GRSF1, GSDMA, GUCA1A, GUCY1A2, GZMK, HAL, HDLBP, HECW2, HEPACAM, HEPHL1, HES5, HIGD1A, HIPK2, HIRA, HIVEP1, HMOX1, HNRNPDL, HOXD8, HRH1, HRH2, HRH4, HS2ST1, HSD17B11, HTR1F, HTRA1, HYAL2, IDO1, IFNGR2, IFRD1, IGDCC4, IGFL1, IGHMBP2, IGLON5, IGSF10, IL10, IL13RA1, IL18R1, IL18RAP, IL1R2, IL1RAPL1, IL33R, IL36B, IL36RN, IL38, IL5RA, ING1, ING3, INO80D, INSRR, INSYN2A, INTS12, INTS6, IPO5, IRAK2, IRAK3, IRF4, IRGC, ISCA1, ITGA10, ITK, ITM2A, ITM2B, JCAD, KALRN, KANSL1L, KANSL2, KBTBD11, KCNA1, KCNAB1, KCNH7, KCNIP1, KCNJ9, KCNK2, KCNK5, KCNRG, KCTD4, KDELR3, KDM4D, KDM7A, KDR, KERA, KIFAP3, KIR2DL4, KL, KLF15, KLF7, KLF9, KLHL14, KLHL33, KLHL9, KLK10, KLK12, KLK6, KLK7, KLK8, KLRC1, KLRD1, KRT1, KRT12, KRT14, KRT82, KRT84, KRT85, KRT9, KRTDAP, KYAT3, LAMA2, LAMB1, LAMB4, LAMC1, LAMP1, LAMTOR3, LAP3, LAPTM4A, LARGE1, LASP1, LATS2, LCE1A, LCE2C, LCE2D, LCE3D, LCE3E, LCN10, LCP2, LDB2, LFNG, LGI1, LHFPL6, LHX1, LIFR, LIMCH1, LIMK1, LIN7A, LIPC, LIPF, LIPM, LMBR1, LMO2, LMTK1, LONRF1, LOX, LOXL2, LPAR1, LPAR6, LRIT3, LRRC17, LRRC38, LRRC8C, LRRFIP1, LRRN3, LSAMP, LSM1, LTAP1, LUM, LURAP1L, LYST, LYVE1, LZTS1, MAEA, MAGEA2, MAGEA2B, MAGEA8, MAGEB2, MAGEC1, MAML2, MAP1LC3C, MASP1, MAT2A, MBNL2, MBP, MCAM, MCFD2, MCL1, MCUB, MED17, MED28, MED4, MEDAG, MEF2A, MEGF10, MEOX2, MFAP3, MFAP5, MFF, MGAT3, MICU2, MIER3, MKLN1, MKRN2, MLC1, MLX, MMAA, MME, MMP10, MMP2, MMP27, MMRN1, MOB3B, MOB4, MORF4L2, MOSPD1, MPZ, MPZL1, MRC1, MREG, MRGPRX2, MS4A1, MS4A3, MS4A4A, MSTN, MSX2, MTDH, MTHFD2L, MTMR2, MUCL3, MYCT1, MYD88, MYOZ2, MYRIP, NAP1L5, NAT2, NCAM2, NCMAP, NCOA3, NEK3, NFATC2, NFIL3, NFKB1, NHEJ1, NID2, NIPAL1, NIPAL4, NKAPD1, NKPD1, NKX6-2, NLGN4X, NMNAT2, NOS1AP, NOSTRIN, NOX4, NPTX2, NPY5R, NR2E1, NR5A2, NRIP1, NUDCD1, NUP54, NUP58, OBI1, OGN, OLAH, OLFML1, OMD, OMG, OPN1SW, OPN3, OPN4, OR2K2, OR52N4, OSGIN2, OSM, OSR2, OSTC, OVOL1, P2RX5, P2RY12, P2RY14, PACSIN2, PADI4, PAFAH1B2, PAIP2, PALMD, PAN3, PANX1, PAPSS2, PCDH10, PCID2, PCNP, PDE1A, PDE2A, PDE4B, PDE7B, PDE8A, PDE8B, PDGFB, PDGFD, PDGFRA, PDGFRB, PDGFRL, PDIA5, PDK4, PDS5A, PDS5B, PEAR1, PECR, PHACTR1, PHF11, PI3, PID1, PIEZO2, PIGF, PIGK, PIGY, PIK3C2G, PIM3, PKLR, PLA2G1B, PLA2G2F, PLA2G4A, PLA2G4D, PLA2G4E, PLA2G4F, PLAGL1, PLAUR, PLCL2, PLCXD3, PLD5, PLEKHM2, PLIN2, PLK3, PLP1, PLPP3, PM20D1, PMP2, PNMT, PNP, PNPLA1, PNPLA8, PODXL, POGLUT2, POGLUT3, POU3F1, POU3F2, PP2D1, PPARG, PPFIA2, PPP2R1B, PPP2R2C, PPP3CC, PPP4R2, PRELID3A, PREX1, PREX2, PRICKLE1, PRKD3, PRNP, PROK2, PROX2, PRR16, PRR33, PRRG1, PRRX1, PRSS33, PRSS35, PRTN3, PRXL2C, PSAPL1, PTEN, PTGER2, PTGFR, PTGIS, PTPRB, PTPRD, PTPRE, PTPRG, PTS, PTTG1IP, PTX3, PXK, PXN, PYGO1, RAB28, RAB29, RAB2A, RAB9A, RABEP1, RALGAPA2, RAP1GDS1, RAP2A, RAP2C, RAPH1, RB1, RBM7, RCBTB1, RCBTB2, RCHY1, RCSD1, RDH12, RECK, RELN, REP15, RERG, RERGL, REXO2, RFC1, RFPL1, RFTN2, RFX3, RGCC, RGL1, RGS13, RGS17, RGS18, RGS22, RGS5, RHEX, RHOA, RHOBTB3, RHOH, RIMBP2, RIPK2, RIPOR2, RIPOR3, RMDN2, RNASE10, RNF11, RNF125, RNF133, RNF144A, RNF146, RNF152, RNF222, RNF24, RNF41, RNPC3, ROR1, RORB, RPE, RPE65, RPGR, RPUSD4, RSU1, RUNDC3B, RWDD4, RYBP, S100A12, S100B, S1PR1, SAMHD1, SAMSN1, SAMTOR, SASH1, SAT1, SATB2, SBDS, SCARF1, SCIN, SCLT1, SCN4A, SCN4B, SCOC, SDCBP, SDR9C7, SEC14L1, SEC24B, SEC24D, SEC31A, SELL, SEMA3G, SEMA5A, SEMA7A, SEPTIN4, SERPINA12, SERPINB2, SERPINE1, SFRP1, SFRP2, SFRP5, SGCE, SH3BP5, SH3GLB1, SH3KBP1, SH3PXD2B, SH3RF1, SHC1, SHC3, SHCBP1L, SHD, SHE, SHOX2, SHQ1, SIK3, SIRAL1, SIRPA, SIT1, SLA, SLAMF6, SLC10A6, SLC10A7, SLC12A3, SLC15A4, SLC16A12, SLC16A4, SLC19A2, SLC22A25, SLC22A3, SLC23A1, SLC24A3, SLC25A30, SLC25A32, SLC25A37, SLC30A1, SLC30A4, SLC30A9, SLC31A2, SLC35A5, SLC35B3, SLC35F2, SLC35G2, SLC36A4, SLC37A3, SLC38A11, SLC39A1, SLC39A10, SLC39A14, SLC39A6, SLC41A2, SLC45A3, SLC47A2, SLC5A5, SLC6A1, SLC6A11, SLC7A1, SLC7A2, SLC7A5, SLC9B1, SLC9D1, SLCO1C1, SLCO4A1, SLITRK4, SMAP2, SMCO3, SMIM14, SMIM24, SMPDL3A, SNAI2, SNAP25, SNRK, SNRNP27, SNTG2, SNX12, SNX19, SNX25, SOCS3, SOCS5, SORCS2, SORCS3, SOX7, SP100, SPAG9, SPARC, SPARCL1, SPATA22, SPATS1, SPATS2L, SPINK1, SPIRE1, SPNS2, SPON2, SPRR1A, SPRR1B, SPRY1, SPRY4, SPTLC3, SRGN, SRMS, SRP72, SRPX, SSH2, SSTR1, SSUH2, ST6GALNAC3, ST8SIA2, STAG2, STAP1, STARD3NL, STARD8, STEAP4, STIM2, STK17B, STX12, STX18, STXBP4, SUCLA2, SULT2B1, SUSD5, SYN2, SYN3, SYNE3, TAC1, TADA2B, TAL1, TAS1R2, TASP1, TBC1D14, TBC1D19, TBC1D23, TBC1D4, TBC1D8B, TBX1, TBX15, TCEAL7, TCIM, TCL1A, TEK, TENT5A, TEX14, TEX30, TFF1, TGFBR2, TGM1, TGM3, TGM6, THSD1, TIFA, TIPARP, TLDC2, TLL1, TLNRD1, TLX1, TM2D1, TM4SF18, TMBIM1, TMCC3, TMED2, TMED5, TMEM100, TMEM119, TMEM132C, TMEM165, TMEM169, TMEM184C, TMEM192, TMEM218, TMEM33, TMEM45A, TMEM50A, TMEM50B, TMEM70, TMEM98, TMPRSS15, TMPRSS5, TMX3, TNFAIP6, TNFRSF10C, TNFRSF11B, TNFRSF21, TNFSF18, TNFSF8, TOMM70, TOR4A, TPCN2, TPM4, TPO, TPST1, TRAM1, TRAPPC11, TRAT1, TRIM23, TRIM58, TRIM9, TRIML1, TRIP12, TRMT10A, TRPC6, TRPV3, TSHR, TSLIG3A, TSPAN7, TTC3, TTPAL, TUBA4A, TUBGCP3, TWIST1, TXLNG, TXNDC2, TYR, UAP1, UBAP1, UBE2D3, UBE2E1, UBE2E2, UBE2K, UBE2W, UBE4A, UBL3, UFM1, UGDH, UGGT2, UNC93A, UPB1, UPRT, USP2, USP38, USP44, USP53, VASH2, VEGFC, VEPH1, VIL1, VIM, VKORC1L1, VPS11, VPS36, VPS37A, VSTM1, WASF3, WDFY2, WFDC5, WIPI1, WNT10A, WNT3, WWC2, XG, XIRP1, XPO4, XRCC5, YAP1, YPEL4, YTHDF3, ZDHHC9, ZFP36, ZFP36L2, ZHX1, ZHX3, ZIC1, ZIC4, ZNF189, ZNF366, ZNF474, ZNF521, ZNF536, ZNF654, ZNF773, ZNF835, ZNF92
